Paper: PMC4559297
Source: Rummagene, which extracts columns of genes from supplementary tables. Genes are given as human symbols even where the study used another organism, and not in the table's order.

Column: 12859_2015_Article_700.nxml--TFs
Caption: statistically enriched at the top of the ranked modulators’ list as reported in Table **1**  Kinase subfamilies predicted by DMI to modulate the 14 TFs used for validationCDX2E2FELK1ETS1GATA1GATA2MYCSMAD3SMAD4STAT1STAT3STAT6TCF4TP53
Genes (13): STAT6 STAT1 STAT3 ETS1 CDX2 SMAD3 GATA1 TCF4 MYC TP53 GATA2 ELK1 SMAD4

Column: 12859_2015_700_MOESM1_ESM.docx-0-Official_Symbol; 12859_2015_700_MOESM1_ESM.docx-3-Official_Symbol
Genes (14): MYC TP53 GATA1 SMAD3 STAT6 SMAD4 E2F1 ELK1 GATA2 STAT3 TCF4 STAT1 ETS1 CDX2
